Source: Rummagene, which extracts columns of genes from supplementary tables. Genes are given as human symbols even where the study used another organism, and not in the table's order.

Genes (1624): AASDHPPT ABCA2 ABCA3 ABCB6 ABCB8 ABCD3 ABL1 ACADS ACADVL ACAP3 ACAT1 ACBD3 ACE ACOT11 ACOT13 ACP3 ACSL3 ACSL4 ACTB ACTR10 ACTR1A ACTR1B ACTR2 ACTR8 ACVR1 ADA2 ADAMTS2 ADCK2 ADCY2 ADD1 ADD3 ADGRB2 ADGRG1 ADGRL1 ADORA2A ADRA2A ADSS2 AFF4 AGAP1 AGBL4 AGFG1 AGMAT AGPAT5 AGPS AGRN AHDC1 AHI1 AHR AK1 AKIRIN1 AKR1A1 AKT2 AKT3 ALCAM ALDH1A1 ALDH7A1 ALDH9A1 ALKBH5 AMPD2 AMT ANAPC5 ANKRD11 ANKRD13C ANKRD17 ANKRD26 ANKRD46 ANKRD50 ANKS1B ANKS6 ANXA5 ANXA6 ANXA7 AP1B1 AP1G2 AP1S1 AP2B1 AP3D1 AP3M1 APIP APLP1 APOOL APP APPBP2 AQP3 ARCN1 ARF1 ARFIP1 ARGLU1 ARHGAP1 ARHGAP5 ARHGDIA ARHGEF1 ARHGEF10L ARHGEF11 ARHGEF2 ARHGEF3 ARHGEF7 ARID3B ARID4B ARL1 ARL2BP ARL5B ARL6IP5 ARLN ARMCX3 ARPP19 ARRDC3 ARRDC4 ARSA ARSD ARSJ ARVCF ASAH1 ASMTL ASNSD1 ASPHD1 ATAD1 ATF6B ATG12 ATN1 ATOX1 ATP2A2 ATP2A3 ATP2C1 ATP5F1A ATP5F1B ATP5F1C ATP5F1D ATP5F1E ATP5IF1 ATP5MC3 ATP5MG ATP5MK ATP5PB ATP5PD ATP6AP1 ATP6AP2 ATP6V0B ATP6V0C ATP6V0D1 ATP6V0E1 ATP6V1A ATP6V1B2 ATP6V1C1 ATP6V1D ATP6V1E1 ATP6V1G1 ATP6V1H ATP8A1 ATP9A ATP9B ATXN1 ATXN10 B2M BACE1 BAG1 BAG5 BAHCC1 BASP1 BAZ2B BCAM BCAP31 BCAR1 BCAS2 BCCIP BCL10 BCL9L BEX4 BEX5 BHLHE40 BHLHE41 BICD1 BLOC1S2 BMI1 BNIP3L BORCS5 BPNT1 BRD1 BRINP1 BRIX1 BRK1 BROX BRSK1 BSG BSN BTBD1 BTF3L4 BUB3 C12orf75 C14orf119 C18orf32 C19orf53 C1D C1GALT1C1 C1QL1 C1orf122 C1orf198 C21orf58 C21orf91 C2CD4C C3orf38 CACNA1D CACNA1H CADM4 CADPS CALB2 CALCOCO2 CALM1 CALM2 CAND1 CAPN1 CAPNS1 CAPZA1 CAPZA2 CAPZB CARHSP1 CARM1 CASC3 CASD1 CASP3 CASP6 CBFA2T2 CBFB CBR1 CBX6 CCDC106 CCDC124 CCDC8 CCDC85B CCDC92 CCND2 CCNG1 CCNG2 CCNL2 CCT2 CCT6A CCT8 CD164 CD46 CD59 CD99L2 CDC123 CDC42BPB CDC42EP3 CDC42SE2 CDC50A CDC5L CDH1 CDH2 CDH22 CDK16 CDK5RAP3 CDKN2AIP CDRT4 CELF2 CELF3 CELF4 CELSR3 CENPB CEP15 CEP164 CERS2 CES4A CFAP410 CFAP95 CFL1 CFL2 CGN CHCHD2 CHGA CHGB CHIC2 CHMP2B CHMP5 CHP1 CHPF CHPF2 CHST1 CHST8 CIC CIRBP CISD1 CKAP4 CKB CLASP2 CLASRP CLCN3 CLCN4 CLDN7 CLDND1 CLK1 CLN6 CLPX CLSTN3 CLTB CMTM6 CMTR2 CNBP CNEP1R1 CNIH1 CNIH4 CNN3 COA6 COBL COL6A1 COL6A2 COMMD2 COMMD6 COPA COPB1 COPB2 COPE COPS2 COPS3 COPS5 COPS7A COPZ1 COQ10B CORO7 COX16 COX20 COX4I1 COX5B COX6A1 COX6C COX7A2L CPD CPEB2 CPEB4 CPNE1 CPNE3 CREB3L2 CREBRF CREBZF CRELD2 CRIPT CRKL CRMP1 CRYZ CSDE1 CST3 CSTB CTNNB1 CTSA CTSL CUEDC1 CUL3 CUL4A CUL4B CXXC4 CYB5B CYB5R3 CYBC1 CYCS CYLD CYP51A1 CYRIA CYRIB CYSTM1 CYTH2 DAG1 DBNL DCAF8 DCTN1 DCTN2 DCTN4 DCTN6 DCUN1D5 DDAH1 DDR1 DDX1 DDX17 DDX6 DEAF1 DEGS1 DENND4C DENR DERA DEXI DGCR2 DGKQ DHRS7 DHX15 DHX36 DHX9 DIP2C DIPK2A DIS3L2 DISP3 DKK3 DLG4 DLG5 DLL4 DMTF1 DMTN DMWD DNAJA1 DNAJA2 DNAJC12 DNAJC22 DNAJC3 DNAJC4 DNM2 DPH3 DPM1 DPP7 DPY30 DRAP1 DSG2 DSTN DTX1 DUSP15 DUSP16 DVL1 DYNC2I1 DYNLL2 DYNLRB1 DYNLT3 EAPP ECH1 EDEM3 EEF1A2 EEF2 EFCAB14 EFHC1 EFNB3 EGR1 EHD3 EHMT1 EI24 EID1 EIF1 EIF1B EIF2AK2 EIF2S1 EIF3J EIF3M EIF4A1 EIF4A2 EIF4G2 EIF5 ELF1 ELF2 ELF3 ELL2 ELMO2 ELOC ELOVL5 EMC10 EMC3 EMC7 EMD EML5 EML6 ENO1 ENO2 ENOPH1 ENPP4 ENSA ENY2 EPB41L1 EPB41L5 EPCAM EPM2AIP1 EPN1 EPS15L1 EPS8L2 ERC1 ERG28 ERO1A ERRFI1 ESCO1 ESD ETFA ETNK1 EVI5L EVL EXOC4 EXOC5 EXOC6B F3 FADS2 FAM234A FAM32A FAM3C FAR1 FASN FASTK FAXDC2 FBLL1 FBLN7 FBRSL1 FBXL3 FBXO10 FBXO11 FBXO30 FBXO32 FBXW4 FDFT1 FDPS FDX1 FEM1B FEM1C FGFR1OP2 FH FIS1 FMR1 FNTA FOXJ3 FOXO6 FOXP4 FRK FSD1L FXYD6 FYRD1 FYTTD1 FZR1 GAA GABBR1 GABPB1 GADD45A GAL3ST1 GALNS GCK GDF11 GDF15 GET1 GFPT1 GIPR GLG1 GLIS3 GLUD1 GLYCTK GMFB GNA13 GNAI1 GNAI3 GNAO1 GNAQ GNAZ GNG10 GNG12 GNG2 GNS GOLGA3 GOLGA5 GOLM2 GOSR1 GP1BB GPBP1 GPC1 GPC3 GPC4 GPCPD1 GPI GPR160 GPR173 GPR180 GPRASP1 GPRC5C GRAMD1B GRIK3 GRIPAP1 GSE1 GSK3B GSKIP GSR GSTM3 GTF2A2 GTF3C6 GTPBP1 GUCD1 H1-0 H1-2 H2AJ H2BC21 HACD2 HACD3 HADHB HAPSTR1 HBP1 HDAC2 HDAC5 HDGF HDHD3 HDIP1 HDLBP HECTD4 HERC2 HID1 HINT1 HINT3 HIPK3 HMGCR HMGCS1 HMGN3 HNRNPA2B1 HNRNPD HNRNPH2 HNRNPH3 HNRNPK HNRNPL HNRNPU HNRNPUL1 HOOK1 HPCA HSBP1 HSD17B10 HSD17B4 HSP90AA1 HSP90AB1 HSP90B1 HSPA4L HSPA5 HSPA8 HSPA9 HSPD1 HTT HUWE1 HYAL4 HYOU1 IARS2 ICMT ID2 IDH1 IDI1 IER2 IFIT5 IFNGR1 IFT57 IGFBP5 IGSF21 IL13RA1 IL17RC IL6ST ILF2 INHBA INPPL1 INS INSIG1 INSM1 INTS1 IQSEC1 IQSEC3 IRF3 IRF6 IRGQ ISOC1 ISOC2 ITFG1 ITGAV ITM2B ITM2C ITPK1 IVNS1ABP JAKMIP2 JMJD8 JUN JUNB KBTBD2 KCNC3 KCNH2 KCNH6 KCTD10 KDELR1 KDELR2 KDM1A KDM3A KDM5C KHNYN KIAA0586 KIF12 KIF1A KIF3C KIF5A KIF5C KIFBP KIFC2 KIZ KLC1 KLC4 KLF10 KLF6 KLF7 KLHL15 KLHL2 KLHL22 KLHL24 KMT2E KNDC1 KPNA1 KPNA3 KPNA5 KPNA6 KPNB1 KRAS KRT18 KRT8 KSR2 KTN1 L1CAM LAMP2 LAMTOR3 LAMTOR5 LAPTM4A LAPTM4B LARP4 LATS1 LDHB LENG8 LEPROTL1 LIG4 LIN7C LLGL2 LMAN2 LMBRD1 LMF1 LPCAT1 LRCH2 LRCH4 LRFN2 LRIG1 LRIG3 LRP3 LRPAP1 LRPPRC LRRC10B LRRC20 LRRC37B LRRC42 LRRC4B LRRC58 LRRC8D LRRN2 LRRN3 LSAMP LSM8 LTAP1 LUC7L3 LYSMD2 LYSMD3 LZTS2 MAB21L4 MAFB MAGED2 MAGOH MAIP1 MAL2 MAN1A1 MAN2B2 MANEAL MANF MAP1B MAP1LC3B MAP2K1 MAP2K2 MAP2K4 MAP3K12 MAP3K2 MAP3K7 MAP4K4 MAP7D1 MAP9 MAPK1 MAPK10 MAPK1IP1L MAPK6 MAPK8IP1 MAPK8IP3 MAPKAPK2 MAPRE1 MAPRE3 MARCHF6 MARCHF7 MARCKS MAT2B MATCAP1 MAVS MBD1 MBD3 MCF2L MCFD2 MCL1 MCM7 MCRIP1 MCTS1 MDGA1 MDM2 MDM4 MEAF6 MED10 MED13 MED4 MED6 MEGF8 MEP1A METAP2 METTL9 MEX3C MGST2 MGST3 MIB2 MICAL1 MICOS10 MIF MIMS2 MINK1 MKNK2 MLLT3 MLXIPL MMGT1 MMP24OS MOAP1 MOB4 MOCS2 MORF4L2 MORN2 MOSPD2 MPC1 MPC2 MROH1 MSANTD4 MSL2 MSMO1 MT-ATP6 MT-CO1 MT-CO2 MT-CO3 MT-ND4 MT-ND6 MTA1 MTCL2 MTCL3 MTMR2 MTMR4 MTMR6 MTPAP MTSS2 MVB12B MXD1 MYH14 MYH9 MYLIP MYO16 MYO18A MYO1D NAA15 NAA20 NAA30 NARS1 NAT14 NCKAP1 NCOA4 NCOR1 NCOR2 NDFIP1 NDFIP2 NDRG3 NDST1 NDUFA1 NDUFA12 NDUFA2 NDUFA5 NDUFA6 NDUFA8 NDUFAB1 NDUFB1 NDUFB3 NDUFB4 NDUFB5 NDUFB7 NDUFB9 NDUFS1 NDUFV1 NEURL1 NFASC NFE2L2 NFIC NFU1 NHERF1 NHP2 NIP7 NIPSNAP3A NKAPD1 NKTR NKX2-2 NKX6-1 NLGN2 NLK NMD3 NME1 NME2 NME3 NOL11 NOL7 NOP53 NOVA2 NPC2 NPDC1 NPEPL1 NPHP3 NPTX2 NR1D1 NR1D2 NR3C1 NRAS NRG1 NRIP1 NRXN1 NRXN2 NSA2 NSMF NTNG2 NUCB1 NUDT21 NUFIP2 NUMA1 NUMBL NUS1 OBSL1 OCIAD1 OCLN ODC1 OFD1 OLA1 ORMDL2 OS9 OSTF1 OTUD4 OXLD1 PACS2 PAFAH1B1 PAFAH1B2 PAGR1 PAIP2 PAK2 PAM PARM1 PARP6 PAWR PBDC1 PBX1 PBX2 PBXIP1 PCBP4 PCDH1 PCDH17 PCDHA12 PCED1A PCGF2 PCGF3 PCGF5 PCMT1 PCMTD1 PCNT PCSK1N PDCD4 PDE8A PDHB PDK4 PDLIM1 PDZD8 PEA15 PEBP1 PERP PFDN2 PFN2 PGM2L1 PGRMC2 PHF10 PHF2 PHKA2 PI4KA PICALM PIGK PIGP PIGQ PIK3IP1 PIK3R1 PIK3R3 PILRB PINK1 PIP4K2C PIP5K1C PITPNM1 PITPNM2 PJA2 PKD1 PKD2 PKN1 PLA2G12A PLAA PLAC8 PLAGL1 PLCL1 PLEC PLEKHA1 PLEKHA6 PLEKHB2 PLEKHF2 PLEKHM2 PLPPR2 PLPPR3 PLRG1 PLS3 PLXNA2 PLXNB1 PLXNB2 PMVK PNISR PNP PNPLA7 PNRC1 PNRC2 PODXL2 POLD2 POLR2B POLR2G POLR2H POLR3GL POM121 POMP PPIB PPL PPM1A PPP1CB PPP1R10 PPP1R15B PPP1R1A PPP1R9A PPP2CA PPP2R2A PPP2R3B PPP3R1 PPP4R3A PPP6C PPP6R1 PPP6R2 PPRC1 PPT1 PRDM4 PRDX1 PRDX4 PRELID3B PREP PREPL PRKACA PRKAR1A PRKN PRPF19 PRPF40A PRR12 PRR14 PRRC2A PSD PSMA2 PSMA3 PSMA4 PSMB1 PSMB2 PSMB5 PSMC2 PSMD1 PSMD10 PSMD11 PSMD12 PSMD3 PSMD7 PSME1 PSME4 PSMF1 PSMG2 PTBP3 PTEN PTMS PTPN12 PTPN23 PTPN9 PTPRF PTPRN PTPRN2 PTPRS PTS PTTG1IP PUF60 PWWP3A QPCT QPRT R3HDM4 RAB10 RAB11A RAB12 RAB14 RAB18 RAB1A RAB22A RAB26 RAB27A RAB2A RAB33B RAB3C RAB3IP RAB4A RAB5A RAB6A RABAC1 RABEP2 RABGGTB RABL6 RAC3 RAD23A RALA RALGDS RALGPS1 RALY RAP1A RAP1GAP2 RAP2C RBAK RBFOX2 RBM6 RBM7 RBMS1 RBMX RBX1 RCN1 RDH10 RDH11 REC8 REEP2 REEP5 REV3L REXO2 RFK RFX6 RGL2 RGL3 RGMA RGS2 RIC3 RIMBP2 RIPK4 RIPPLY2 RIT1 RLIM RMND5A RNF103 RNF115 RNF128 RNF13 RNF14 RNF2 RNF208 RNF25 RNF7 RNPS1 RO60 ROCK1 RPTOR RRAGC RRAGD RRBP1 RSAD1 RSF1 RSRP1 RTL5 RTL8C RTRAF RUFY3 RUSF1 RWDD4 RXRA RYBP RYR1 S100A10 SACM1L SAFB2 SAMD5 SAP18 SAP30L SAR1B SAT1 SC5D SCAF1 SCAMP5 SCARA3 SCARB1 SCARB2 SCCPDH SCD SCFD1 SCG3 SCGN SCN3B SCN8A SCN9A SCOC SCP2 SCRN1 SDC3 SDC4 SDCBP SDCCAG8 SDF4 SDHB SDK2 SDR39U1 SEC11A SEC16A SEC61B SEC62 SECISBP2 SELENOF SELENOI SELENON SEM1 SEMA5A SENP5 SEPTIN11 SEPTIN5 SERF2 SERINC1 SERINC3 SERPINF2 SERTM2 SESN1 SESTD1 SEZ6L SEZ6L2 SF3B3 SF3B4 SFI1 SFT2D1 SFT2D2 SGCB SGSM2 SH3BGRL SH3GL2 SH3GLB1 SHC2 SHOC2 SIAH1 SIRT1 SKI SKIC3 SKIL SLAIN2 SLBP SLC16A11 SLC20A1 SLC22A17 SLC25A1 SLC25A33 SLC25A4 SLC25A46 SLC25A5 SLC26A11 SLC29A4 SLC2A11 SLC2A13 SLC30A1 SLC35B1 SLC35G2 SLC35H1 SLC38A1 SLC38A10 SLC38A2 SLC3A2 SLC43A2 SLC44A1 SLC44A2 SLC49A4 SLC4A2 SLC5A9 SLC6A6 SLC8A2 SLU7 SMAD5 SMAD7 SMARCA1 SMARCA5 SMC3 SMIM15 SMIM20 SMIM30 SMIM32 SMOX SMS SNRNP70 SNRPB2 SNRPE SNTG1 SNU13 SNX12 SNX13 SNX19 SNX2 SNX3 SNX4 SNX6 SOAT1 SORBS2 SOX4 SPATA13 SPATC1L SPCS1 SPG21 SPG7 SPPL2A SPRED3 SPRYD7 SPTBN1 SPTY2D1 SQLE SQSTM1 SRCAP SRD5A1 SREBF2 SRI SRP19 SRP54 SRP68 SRP72 SRP9 SRPRB SRSF3 SSBP4 SSR3 SST SSU72 STAG2 STAT3 STK25 STK32A STMN1 STMP1 STRN4 STT3A STT3B SUB1 SUGP2 SURF4 SV2A SVIP SYF2 SYMPK SYNJ2 SYNJ2BP SYP SYT4 SYT7 SYTL1 TAB2 TAF13 TAF7 TAFA5 TARBP1 TAS2R14 TAX1BP1 TBC1D10B TBC1D15 TBC1D9B TBL1XR1 TBPL1 TCEAL3 TCEAL8 TCEAL9 TCF25 TCF3 TCN2 TCP1 TDG TDP2 TEAD1 TECPR1 TECPR2 TENT5A TERF2 TFRC TGFBR1 THAP12 THBS3 TIA1 TIMM17A TIMM17B TIPARP TLK1 TM7SF2 TM9SF2 TM9SF3 TMA7 TMBIM1 TMBIM4 TMBIM6 TMCC2 TMCO1 TMED5 TMED7 TMEM106B TMEM126B TMEM130 TMEM132A TMEM14A TMEM165 TMEM167A TMEM167B TMEM175 TMEM176A TMEM176B TMEM179 TMEM183A TMEM198 TMEM259 TMEM263 TMEM33 TMEM38B TMEM50A TMEM59 TMEM68 TMEM70 TMEM9B TMSB15B TMTC3 TMX1 TNK2 TNRC6C TOB1 TOGARAM2 TOLLIP TOMM5 TOMM70 TOP1 TOR1A TP53 TP53INP1 TP53INP2 TPGS1 TPM1 TPM4 TPST1 TRAK1 TRAM1 TRAPPC5 TRAPPC9 TRIAP1 TRIM2 TRIM23 TRIM41 TRIM8 TRIM9 TRMT10C TRPS1 TSC22D1 TSC22D3 TSG101 TSHZ1 TSNAX TSPAN13 TSPAN3 TSPAN6 TSPAN7 TSPOAP1 TSPYL4 TTC14 TTLL3 TTLL5 TTR TTYH3 TUBA1A TUBA1B TUBB2A TUBB3 TUBG2 TUBGCP6 TUFT1 TUSC3 TWF1 TXNDC12 TXNDC17 TXNIP TXNRD1 UAP1 UBA52 UBB UBE2A UBE2B UBE2D3 UBE2G1 UBE2I UBE2K UBE2O UBE2Q2 UBE2R2 UBE2W UBE3A UBE4B UBL3 UBL5 UBR4 UBR5 UBXN1 UBXN4 UBXN6 UBXN7 UCHL1 UFC1 UFM1 UGCG UGDH UGT8 UHMK1 ULK1 UNC119B UNC13A UNC50 UNC5A UNC79 UNC80 UNK UQCR10 UQCRB USF2 USP14 USP47 USP9X UTP23 UTP3 UXT VAC14 VAMP3 VAMP7 VAMP8 VAPA VASH1 VBP1 VCPIP1 VDAC1 VEGFA VEZF1 VGF VMP1 VPS13B VPS16 VPS52 VPS54 VPS8 VTA1 VWA5B2 VWA8 WASHC4 WBP1 WBP2 WDR12 WDR13 WDR26 WDR70 WDR74 WDR83OS WNK1 WNK2 WNT4 WSB1 WSCD1 WSCD2 WWOX XIAP YBX1 YIPF4 YIPF5 YIPF6 YPEL2 YPEL5 YTHDF2 YTHDF3 YWHAE YWHAQ YWHAZ ZBED1 ZBTB10 ZBTB2 ZBTB20 ZBTB22 ZBTB33 ZBTB46 ZC3H15 ZC3H7B ZC3HAV1 ZDHHC14 ZDHHC20 ZFAND3 ZFP36 ZFP36L2 ZFR ZMAT1 ZMAT2 ZMPSTE24 ZNF12 ZNF121 ZNF148 ZNF24 ZNF251 ZNF260 ZNF281 ZNF337 ZNF358 ZNF362 ZNF423 ZNF44 ZNF512B ZNF516 ZNF561 ZNF576 ZNF606 ZNF609 ZNF625 ZNF644 ZNF654 ZNF709 ZNF76 ZNF791 ZNF83 ZNHIT1 ZNRF2 ZSCAN18
Column: media-2.xlsx-Sheet1-EC_cells_1_MDA5_946T_-_Ctrl_vs_CVB3_48_h

Genes (457): A1CF ABAT ACLY ACO1 ACP2 ACTB ACTG1 ADAR AGO2 AGRN AGTRAP AHCY AKIRIN1 AKT3 AMFR ANKFY1 ANXA6 APH1A APOBEC3F APOL2 APOL6 APRT ARB2A ARHGEF10L ARID3A ARL3 ARLN ARRDC3 ASB1 ASIC4 ASPNAT ATP5MC2 ATP5ME ATP6V0E1 ATP9A ATXN7L3 AZI2 B2M BASP1 BATF2 BCOR BRD2 BST2 BTG2 BTN3A2 C1GALT1C1 C1QL1 C4orf33 C6orf62 CADPS CALR CAMK2N1 CAPN1 CASP7 CASTOR2 CBX5 CCNI CD164 CD47 CD63 CD68 CD74 CDC25B CDC34 CDC42BPB CDCP1 CDK16 CDK18 CDKN1C CDS2 CEACAM1 CERK CHMP3 CHMP5 CIRBP CLIP3 CLMP CLN3 CLN8 CLTB CMPK2 CMTM4 CMTR1 CNP COL4A5 COX17 CPQ CTSB CTXN1 CXorf38 CYTH2 DCAF6 DCTN1 DCX DDIT3 DDX24 DDX60 DDX60L DEAF1 DFFA DLG5 DNAJA1 DNASE2 DNPEP DPYSL2 DTX3L DVL1 DYNC1H1 DYNC1I1 DYNLT1 ECE1 EEF1G EEF2 EIF2AK2 EIF3A EIF3F EIF3L EIF4A2 EIF4B EIF4EBP2 ELF1 EMC7 EPCAM EPSTI1 ERAP1 ETV6 EXT1 F10 FAM171A1 FARP1 FASN FASTK FBXO6 FBXW5 FLYWCH2 FOCAD FUS FZD1 GABARAP GABRB3 GATD1 GC GCG GCNT1 GLRX5 GNB1 GNB2 GNG4 GPBAR1 GPR180 GPX4 GRINA GRN GSDMD GTPBP1 GUCD1 H1-0 H2BC21 H2BC8 H3-3A HDAC1 HDGFL3 HDLBP HELZ2 HERC5 HERC6 HIPK2 HMGCR HNRNPUL1 HSD17B14 HSH2D HSP90AB1 HSP90B1 HSPA5 HTATSF1 IDH1 IDS IFI16 IFI27 IFI30 IFI35 IFI44 IFI6 IFIH1 IFIT1 IFIT2 IFIT3 IFIT5 IFITM3 IGSF9B IL13RA1 IL17RC INTS3 IQSEC1 IRF1 IRF2 IRF7 IRF9 IRGQ ISG15 ISG20 ITGA3 ITM2B ITM2C KCNS3 KIF1A KIF5C KLHDC10 LAMP2 LAP3 LAPTM4A LEPROTL1 LGALS3BP LGMN LIPA LONRF2 LY6E MANF MAP1B MAP1LC3A MAP2K2 MAP3K15 MAP6 MAPK8IP1 MARCKS MARCKSL1 MAVS MAX MCF2L MDK METRN MGAT4B MIA3 MMP24OS MOV10 MT-ATP6 MT-CO1 MT-CO2 MT-CO3 MT-CYB MT-ND3 MT-ND4 MT-ND4L MT-ND5 MTG1 MTURN MUC3A MX1 MX2 MXD4 MYD88 MYL6B N4BP1 NACAD NAPA NCSTN NDUFAF8 NDUFC1 NDUFS5 NFE2L1 NIPSNAP3A NLGN2 NLRC5 NMI NOP53 NPDC1 NRSN2 NT5C3A NT5DC2 NUB1 NUDC NUDT3 OAS1 OAS2 OAS3 OAZ1 ODC1 OGFR OLFM1 OPTN ORAI2 PACS2 PAPSS2 PARM1 PARP10 PARP12 PARP14 PARP9 PBXIP1 PCDHA4 PCGF2 PCSK1N PDIA3 PDIA6 PEG10 PGRMC2 PHF11 PHPT1 PI4K2B PIK3AP1 PITRM1 PLA1A PLAAT4 PLAC8 PLEKHA4 PLSCR1 PML PNPT1 PNRC1 POLR2L PPDPF PPIB PPM1K PPP1R15B PPP6R1 PRDX4 PRKACA PRKD2 PRKDC PSMB10 PSMB8 PSMB9 PSME1 PTMS PTPRF PTPRN2 PTPRS QPCT RAB3B RAB3GAP1 RAB4A RABGAP1L RAP1GAP2 RBCK1 RCN1 REEP1 RFX3 RIGI RIMS2 RND3 RNF19B RNF213 RSAD2 RUNDC3A S100A6 SAMD9 SAMHD1 SAT2 SCARB2 SCG3 SCLT1 SDC4 SDK2 SELENOF SERPING1 SEZ6 SH3BGRL SH3GL3 SHFL SHISA5 SLC12A7 SLC25A28 SLC25A6 SLC35F5 SLC3A2 SLC75A1 SLFN5 SMG5 SMIM32 SNRPN SOAT1 SOD2 SOS2 SOX12 SP100 SP110 SPATC1L SPATS2L SPNS1 SPTBN1 STAT1 STAT2 STMN2 STUB1 SWI5 SYAP1 SYT7 TAF7 TAP1 TAP2 TAPBP TBL1X TDRD7 TENT5A TIMM10 TLN1 TMED7 TMEM140 TMEM50A TMEM62 TMSB10 TNFSF10 TNR TP53INP2 TRAPPC9 TRIM14 TRIM21 TRIM25 TRIM26 TRIM34 TRIM5 TRIM56 TRIR TRO TSPAN3 TTC3 TTLL7 TTR TUBB2B TUBB3 TUT4 TXNIP TXNL4A UBA6 UBA7 UBE2E2 UBE2L6 UBE2QL1 UBE2R2 UBE4B UBXN1 UBXN6 UFM1 UNC13A UNC93B1 UQCRB USF2 USP18 USP22 USP25 USP34 UVSSA VAT1 WDR13 WSB2 XAF1 XIAP XRN1 YBX1 YWHAE ZBTB33 ZBTB46 ZC3HAV1 ZCCHC2 ZNF706 ZNFX1 ZSCAN18
Column: media-2.xlsx-Sheet1-EC_cells_2_MDA5_946T_-_Ctrl_vs_IFNa_24_h

Genes (426): ABAT ABL1 ACHE ACO1 ACTB ACTG1 ADA2 ADAR ADGRG1 AGAP1 AGRN AKT3 AMPD2 ANAPC15 ANKFY1 APLP1 APOL2 APOL6 ARB2A ARFGEF3 ARHGEF12 ARHGEF2 ARL2BP ARL3 ARL5B ASB1 ATOSA ATP13A3 ATP5MC2 ATP5MG ATP9A ATRNL1 B2M BAK1 BATF2 BMF BPNT2 BRD2 BRI3 BRWD3 BST2 BTN3A1 BTN3A2 C12orf75 C19orf12 C19orf53 C1QL1 C6orf62 CALB2 CAMK2N1 CASP7 CASTOR2 CBFA2T3 CBX5 CCNI CD24 CD74 CDK18 CDS2 CEACAM1 CERK CERS2 CFL2 CGN CHFR CHGA CHID1 CHMP3 CIRBP CLCN7 CLN3 CLSTN2 CMPK2 CMTM4 CMTR1 CNP CNTNAP2 CPE CRTC2 CTSD CYB5R3 CYTH1 DAB2IP DCX DDB1 DDX60 DDX60L DHRS2 DLG4 DNAJA1 DNAJB1 DNPEP DPYSL2 DSTN DTX3L DUSP5 E2F4 ECE1 EEF1A2 EEF1G EEF2 EGR1 EID1 EIF1 EIF2AK2 EIF3L EIF4A2 EIF4B ELAPOR1 EMC10 EMC4 ENSA ENTPD6 EPSTI1 ERAP1 ETV6 EXT1 FAM222A FASN FBH1 FGFR4 FLYWCH2 FOS FOXP1 FURIN GABARAP GC GHITM GNAQ GNG4 GOLGA3 GPBP1L1 GRINA GRN GSDMD GTPBP1 GTPBP2 H1-0 H3-3A HCFC1R1 HELZ2 HERC5 HERC6 HEXIM1 HIPK2 HIRA HNRNPR HSD17B14 HSH2D HSP90AB1 HSPA1A HSPA1B HSPH1 HTATSF1 HUWE1 HYOU1 IDI1 IDS IFI27 IFI30 IFI35 IFI44 IFI6 IFIH1 IFIT1 IFIT2 IFIT3 IFIT5 IFITM3 IRF1 IRF7 IRF9 IRGQ ISG15 IST1 ITGA3 ITM2C JUNB KCNS3 KCTD12 KDM2A KIF5C LAP3 LGALS3BP LIMD1 LMO4 LONRF2 LY6E LZTS2 MAF MAGED1 MANEAL MAP1B MAP3K12 MAPK8IP1 MAT2B MAVS MAX MDK MEST METRN MGST3 MIA2 MLLT3 MLLT6 MOV10 MT-ATP6 MT-CO2 MT-CYB MT-ND3 MT-ND4 MT-ND5 MTCL3 MUC3A MVB12A MX1 MX2 MYD88 N4BP1 NAPA NCSTN NDUFA5 NDUFAF8 NDUFB5 NECTIN2 NEFM NETO1 NFE2L1 NFE2L2 NLGN2 NLRC5 NMI NOP53 NPAS4 NR2F1 NR4A1 NR4A2 NT5C3A NT5DC2 NUDT3 OAS1 OAS2 OAS3 OGFR OPTN ORAI2 PAM PARP10 PARP12 PARP14 PARP9 PBX1 PBX2 PBXIP1 PCSK1 PCSK2 PEG10 PERP PFDN5 PHF11 PHPT1 PI4KB PIK3AP1 PITRM1 PLA1A PLA2G12A PLSCR1 PML PNPT1 PNRC1 POLR2L PPM1K PPP1R15B PPP1R9B PRKD2 PROX1 PSMB10 PSMB8 PSMB9 PSME1 PTBP3 PTPRN PTPRN2 PTPRS QPCT RAB13 RAB39A RAB3B RAB3C RAB3IL1 RAB4A RABGAP1L RAP2C RBCK1 RCAN2 REEP1 REEP5 RFX5 RIGI RIPK1 RNASE4 RNASEK RND3 RNF11 RNF19B RNF213 RNF43 RSAD2 RTL8C RTN3 RTRAF RUNDC3A S100A13 S100A6 SAMD9 SAMHD1 SAT2 SCAMP5 SCD SCLT1 SDR39U1 SEC11A SERF2 SEZ6 SEZ6L SFI1 SHFL SHISA5 SLC12A7 SLC25A28 SLC25A6 SLC35F5 SLFN5 SMG5 SMIM32 SND1 SNRPN SNX1 SOX4 SP100 SP110 SPATC1L SPATS2L SPCS1 SPECC1L SPTAN1 SRCAP SRP9 STAT1 STAT2 STAT6 STK39 STMN1 STMN2 STX12 SYAP1 SYNRG SYT7 TAF10 TAOK1 TAP1 TAP2 TAPBP TCEAL5 TDRD7 TENT5A TIMM10 TMA7 TMEM140 TMEM229B TMEM62 TMSB4X TNFSF10 TNR TOMM20 TOMM7 TOMM70 TRANK1 TRAPPC9 TRIM14 TRIM21 TRIM25 TRIM5 TRIM56 TSPAN7 TTC3 TUBA1A TUBA1B TUBA4A TUBB2B TUSC3 TXLNA TXNL4A UBA52 UBA7 UBE2E1 UBE2L6 UBE2QL1 UBL3 UBR5 UCP2 UNC50 UNC93B1 USP18 USP22 USP25 VAT1 VIM VPS54 VPS72 WDR13 WNT4 XAF1 XBP1 XRN1 YWHAE YWHAQ ZC3H4 ZC3HAV1 ZCCHC2 ZFP36L2 ZMIZ2 ZMYM3 ZNF592 ZNFX1 ZSWIM9
Column: media-2.xlsx-Sheet1-EC_cells_2_MDA5_946T_-_Ctrl_vs_IFNa_48_h

Genes (56): ABHD16A ACTG1 ACTR1A AKAP11 AMPD2 ARPP19 ATP5ME ATP6V1G1 BASP1 BCOR BEX2 BRD4 C19orf53 CAMK2N1 CD81 COMMD7 CSTB ELOF1 F10 FLYWCH2 FMC1 GPBAR1 GRSF1 H1-10 HEXA HNRNPDL HTATSF1 IDI1 INA ISCU KRT18 LENG8 LRP10 MCF2L MOB1B NONO OTUB1 PATZ1 PCDHA4 PCGF2 PDZD8 PLP2 POLR1D PPDPF RERE RNF44 SERPINF2 SPCS1 SRP9 STX1A TATDN2 TCF25 TLK2 WDFY3 XBP1 ZDHHC5
Column: media-2.xlsx-Sheet1-EC_cells_2_MDA5_946T_-_Ctrl_vs_poly_I_C_24_h

Genes (76): ACTG1 ARGLU1 ARHGAP35 ARHGEF10L BTG2 C18orf32 CFL1 CFL2 DNAJB1 DTX3L DUSP1 DVL3 EEF2 EGR1 EIF1 EIF2S3 EPSTI1 ERO1A FAM222A FOS GCG GLA HNRNPR HSPA1A HSPA1B IFI6 IFIH1 IFIT1 INS INTS1 IRF9 ISG15 IWS1 JAZF1 JUN KCTD12 LAMP1 MARCKSL1 MPRIP MT-ATP6 MT-CO1 MT-CO3 MT-ND4 MTCL3 MX1 MXD4 NDFIP1 NPAS4 NR4A2 NR4A3 OAS1 PARP12 PARP14 PARP9 PPP1R9B RCN1 REEP5 RNF152 RNH1 RTL8C RTRAF SERTM2 SRF SRP9 STAT1 STMP1 TCERG1 TOMM70 TSPAN3 TUSC3 UBA52 UFM1 USF2 VAMP2 VPS54 ZNF579
Column: media-2.xlsx-Sheet1-EC_cells_2_MDA5_946T_-_Ctrl_vs_poly_I_C_48_h

Genes (86): ACTG1 ALDH1A1 AMPD2 ANKS6 ARRDC3 ATP6V0E1 BCOR BEX2 BRD4 C12orf57 C1QL1 CALM2 CBFA2T2 CBX6 CD99 CXXC5 EIF1 ENSA EPCAM ERLEC1 FDFT1 FH FUS G3BP2 GMFB GNAQ GOLPH3 H2AJ IDI1 ISCU JUND KLC1 LAMP2 MAGED1 MAGED2 MCF2L MOB1B NCKAP1 NDUFA5 NIPSNAP3A NPDC1 NUP133 PARM1 PATZ1 PCSK1N POLR1D PPDPF PPP1R1A PPP3R1 PRDX4 PRPF8 PTMS PTPRF RAB14 RAB1A RCN1 RERE RIMBP2 SAP18 SC5D SELENOF SELENON SERF2 SERINC1 SH3BGRL SKI SLC25A1 SOX12 SPTAN1 STMN1 TAF7 TBL1XR1 TCF25 TFRC TLK2 TMED7 TMEM167A TOMM20 TXNIP UBA52 UBE2E2 UBL3 USP18 VAMP3 WDR26 ZNF24
Column: media-2.xlsx-Sheet1-EC_cells_2_MDA5_946T_-_Ctrl_vs_CVB3_24_h

Genes (731): AASDHPPT ABCA2 ABCA3 ABCD3 ACAP3 ACBD3 ACSL3 ACTR10 ACTR1B ACVR1 ADAMTS2 ADGRG1 ADGRL1 ADRA1B AFF3 AGAP1 AGBL4 AHR AK6 AKIRIN1 AKT2 ALCAM ALDH1A1 ALDH9A1 AMT ANKRD17 AP1G2 APBB3 APIP APLP1 APLP2 APP APPBP2 ARF1 ARGLU1 ARHGAP5 ARL2BP ARL5B ARLN ARMCX3 ARPP19 ARRDC2 ARRDC3 ARRDC4 ASMTL ATF4 ATP2A2 ATP2A3 ATP2B4 ATP5F1A ATP5F1B ATP5F1C ATP5F1E ATP5MG ATP5MK ATP6AP1 ATP6AP2 ATP6V0B ATP6V0E1 ATP6V1A ATP6V1B2 ATP6V1H ATP9A ATXN7L3B B2M BACE1 BASP1 BBC3 BCAM BCAP31 BCL10 BIRC2 BMI1 BORCS7 BRIX1 BSG BTF3L4 BTG1 BUB3 C18orf32 C1QL1 C21orf58 C3orf38 CACNA1H CADM4 CADPS CALM1 CALM2 CAND1 CAPZA1 CAPZA2 CARHSP1 CASP3 CASP6 CBFA2T2 CBFB CBX6 CCNC CCNG1 CCNG2 CCNL2 CD276 CDC123 CDC42EP3 CDC42SE2 CDK16 CDK5RAP3 CEBPZ CELF3 CENATAC CFL1 CFL2 CHCHD7 CHGA CHGB CHST1 CHST8 CIC CIRBP CISD1 CKAP4 CKB CLASP2 CLK1 CLPX CLSTN1 CLSTN3 CLTB CMTM6 CNBP CNEP1R1 COA6 COMMD6 COPS2 COPZ1 COQ10B COX16 COX20 COX6C CPEB4 CPNE1 CREBRF CRIPT CRKL CRMP1 CSMD2 CSNK1G3 CST3 CUL3 CUL4B CYB5R3 CYCS CYP51A1 CYTH2 DACH2 DCAF8 DCTN1 DCTN6 DCUN1D5 DDX3X DEAF1 DEGS1 DGCR2 DHX36 DHX9 DIPK2A DISP3 DKK3 DLG5 DLL4 DNAJA1 DNAJA2 DPH3 DPYSL4 DRAP1 DSG2 DSTN DTX1 DYNC1LI2 DYNLT3 DYRK1A E2F6 EAPP EEF2 EFNA3 EFNB3 EGR1 EID1 EIF1B EIF3J EIF4A1 EIF4G2 EIF5 ELF1 ELF2 ELF3 ELL2 ELOC EMC10 EMC7 EML6 ENO2 ENOPH1 ENSA ENY2 EPB41L3 EPCAM EPN1 ERC1 ERO1A ERRFI1 ESD ETFA EVL EXOC8 FAM234A FASN FBXL3 FBXO11 FBXO8 FDFT1 FEM1B FH FNTA FOXP1 FOXP4 FXYD6 FYTTD1 FZR1 G0S2 GAA GABPB1 GDF15 GET1 GFPT1 GLIS3 GLUD1 GLYCTK GMFB GNAI1 GNAQ GNAZ GNG10 GOLM2 GP1BB GPAT4 GPC1 GPR160 GPR173 GPRC5C GRIK3 GRIPAP1 GSK3B GSKIP GTF2A2 GTF3C6 H1-2 H2AJ HACD2 HACD3 HADHB HAPSTR1 HBP1 HDAC2 HDAC9 HDGF HDLBP HECTD4 HEXIM1 HID1 HINT1 HMGB2 HMGCR HMGCS1 HNRNPA2B1 HNRNPD HNRNPH2 HNRNPK HNRNPR HNRNPU HOOK1 HSP90AA1 HSP90B1 HSPA1B HSPA4L HSPA9 IARS2 ICMT ID2 IFIT5 IFNAR1 IGFBP5 INPPL1 INSM1 INSYN1 INTS3 IQSEC1 ITM2C JUN JUNB KAZN KBTBD2 KCNH6 KDELR2 KIF1A KIF3C KIF5A KIF5C KIFBP KLF10 KLHL15 KLHL24 KMT2E KPNA3 KPNA6 KRAS LAMP2 LAMTOR3 LAPTM4A LARP4 LATS1 LENG8 LEPROTL1 LIN7C LINGO1 LMAN2 LPCAT1 LRPAP1 LRPPRC LRRC10B LRRC8D LRRN2 LSAMP LYSMD3 MAB21L4 MAK16 MAL2 MAN2A2 MANEAL MAP1LC3B MAP2K2 MAP3K12 MAP3K13 MAP7D1 MAPK1 MAPK1IP1L MAPK6 MAPRE3 MAPT MAT2B MCL1 MED10 MED13 MED4 MED6 METAP2 MICOS10 MIER1 MINK1 MMGT1 MMP24OS MOAP1 MOB1B MOB4 MPC2 MSL2 MSMO1 MT-CO1 MTCL2 MTX2 MYH14 MYO16 MYO18A NAA15 NAA30 NAT14 NCAM1 NCKAP1 NCOA4 NCOR2 NDRG3 NDST1 NDUFA1 NDUFA12 NDUFA5 NDUFA8 NDUFAB1 NDUFB4 NDUFV1 NEK7 NFASC NFE2L2 NHERF1 NIP7 NIPBL NIPSNAP3A NKIRAS1 NKX2-2 NLGN2 NOL7 NOP53 NPC2 NPDC1 NR1D1 NR1D2 NRAS NSA2 NUFIP2 NUS1 OBSL1 OCIAD1 OCLN ODC1 OFD1 OLFM2 ORMDL1 OS9 OSTC OTUD4 PAFAH1B2 PAIP2 PARM1 PAWR PBDC1 PBX1 PBX2 PBXIP1 PCED1A PCGF2 PCSK1 PCSK1N PCSK2 PCYT2 PDCD10 PDCD4 PDHB PDIK1L PEX13 PFDN2 PFKP PGGT1B PGRMC2 PHF12 PHF2 PIGT PIK3R1 PILRB PIM2 PITPNM1 PITRM1 PJA2 PKD1 PKD2 PLAA PLAC8 PLD3 PLEKHA1 PLEKHA6 PLEKHB2 PLEKHF2 PLS3 PLXNB2 PNPLA7 PNRC1 PNRC2 PODXL2 POLR2B POLR2H POM121 POMP PPIB PPP1CB PPP1R10 PPP1R15B PPP1R1A PPP1R3F PPP2CA PPP2R2A PPP3R1 PPP6C PRDX3 PREPL PRKAR1A PRPF40A PRR12 PSD PSMB1 PSMB5 PSMC2 PSMD10 PSMD3 PSMD4 PSMG2 PTEN PTMS PTPN12 PTPRF PTPRN PTPRN2 PTPRS PTTG1IP R3HDM2 RAB11A RAB14 RAB18 RAB1A RAB27A RAB2A RAB33B RABGGTB RANBP6 RAP1GAP2 RAP2C RBAK RBM5 RBM6 RBM7 RBMX REEP2 RGMA RGS2 RHBDD2 RIC3 RIMBP2 RIPPLY2 RIT1 RLIM RMDN1 RMND5A RNF111 RNF128 RNF14 RNF4 RO60 RPTOR RRAGD RSRP1 RTL8C RTRAF RUSF1 RYBP SAP18 SAR1B SAT1 SC5D SCAMP5 SCARA3 SCARB2 SCCPDH SCG2 SCRN1 SDC3 SDF4 SDHB SDK2 SDR39U1 SEC61B SELENON SEPTIN5 SERINC1 SESN1 SESTD1 SEZ6 SEZ6L SEZ6L2 SF3B3 SFT2D2 SH3BGRL SH3GLB1 SHC2 SHTN1 SIAH1 SLBP SLC22A17 SLC25A33 SLC35G2 SLC38A10 SLC38A2 SLC44A2 SLC6A6 SLIT1 SLU7 SMAD5 SMARCA1 SMARCA5 SMIM15 SMOC1 SNU13 SNX2 SNX3 SNX6 SOAT1 SPG7 SPPL2A SPTBN1 SRCIN1 SREBF2 SRP9 SRSF3 SST STAG2 STK25 STMP1 STT3B SUGP2 SUMF2 SV2A SVIP SYF2 SYNJ2BP SYP TACC2 TAF13 TAF7 TAS2R14 TBC1D15 TBL1XR1 TCEAL8 TCEAL9 TDP2 TENT5A THAP1 TM7SF2 TM9SF2 TM9SF3 TMED7 TMEM130 TMEM14A TMEM160 TMEM167A TMEM183A TMEM68 TMEM70 TMX4 TOB1 TOMM5 TOMM70 TOP1 TOPORS TP53 TP53INP2 TPD52L2 TPGS1 TPM1 TPST1 TRAK1 TRAM1 TRAPPC5 TRAPPC9 TRIAP1 TRIM23 TRMT10C TSC22D1 TSC22D3 TSPAN6 TTC14 TTLL3 TTYH3 TXNDC17 TXNIP UBB UBE2B UBE2D3 UBE2G1 UBE2Q2 UBE2R2 UBL3 UBL5 UBXN6 UCHL1 UFC1 UFM1 UGCG UGDH UGT8 UHMK1 UNC119B UNC5A UQCR10 UQCRB USF2 USP53 UTP23 UTP25 UTP3 VAC14 VAMP8 VARS1 VDAC1 VEZF1 VMP1 VPS52 VPS54 VWA5B2 WASHC4 WDR13 WDR26 WDR48 WSB1 WSCD1 XIAP XPO1 YIPF4 YOD1 YPEL2 YTHDF2 YTHDF3 YWHAQ YWHAZ ZBTB1 ZBTB10 ZBTB2 ZBTB33 ZBTB6 ZDHHC14 ZFP36 ZFP36L2 ZMAT2 ZMIZ1 ZNF12 ZNF121 ZNF260 ZNF281 ZNF44 ZNF512B ZNF625 ZNF639 ZNF644 ZNF709 ZNF791 ZSCAN18
Column: media-2.xlsx-Sheet1-EC_cells_2_MDA5_946T_-_Ctrl_vs_CVB3_48_h

Genes (638): AARS1 ABCA3 ABHD16A ACLY ACTG1 ACTR1B ADAMTS2 ADAR ADCYAP1 ADGRG1 AGPAT1 AGRN AIP AKIRIN1 AKT1 ALKBH5 ANAPC11 ANKFY1 ANKRD10 AP3B1 APLP1 APMAP APOL2 APOL6 ARF1 ARHGDIA ARID4B ARL2 ARL6IP4 ARMCX2 ARMCX3 ARRDC3 ASCC3 ASCL1 ASIC4 ASS1 ATAD2B ATN1 ATP5F1E ATP5IF1 ATP5MC2 ATP5ME ATP5MG ATP6AP1 ATP6V0C ATP6V0D1 ATXN7 B2M BAG1 BASP1 BAX BBLN BCAM BCAT2 BCL2L1 BCOR BEX1 BLZF1 BSG BST2 C12orf57 C12orf75 C19orf53 C1QL1 C1orf122 C6orf120 CALB2 CALD1 CAMK2N1 CAND1 CAPN1 CARHSP1 CATSPERG CBLN1 CBX5 CBX6 CCDC124 CCDC28B CCDC92 CCNI CCNL1 CD47 CD63 CD68 CD74 CD99 CDC42BPB CDK16 CDK5R2 CDKN1A CEACAM1 CES4A CFDP1 CFL1 CFLAR CHCHD2 CHD2 CHGA CHGB CHLSN CHMP2A CHMP3 CHMP4B CHMP5 CHPF CIMAP1B CKB CLINT1 CLIP4 CLPTM1 CLTB CMPK2 CMTR1 CNIH2 CNP COL27A1 COL5A2 COX6A1 COX7A2 COX7A2L COX8A CPE CPQ CRMP1 CSNK1D CST3 CTNNBIP1 CTSD CUL4B CUTA CXXC5 CYB5R3 DAP DCTN1 DCX DDIT3 DDOST DDR1 DDX17 DDX3X DDX60 DDX60L DEAF1 DENND2A DGLUCY DHRS2 DHX36 DLG1 DMAP1 DMTN DNAH14 DNAJA1 DNHD1 DNPEP DPY19L1 DPYSL2 DRAP1 DTX3L DYNLL2 DYNLRB1 ECH1 EEF1A2 EEF1G EEF2 EID1 EIF2AK2 EIF2S3 EIF3A EIF4EBP2 EIF4H ELAPOR1 EMC10 ENO1 ENSA EPN1 EPSTI1 ERBB3 ERO1A ETFB ETV6 EVA1B EXOC6 EXT1 FAM171A2 FAM174B FAM222A FAM234A FAR1 FASN FBXL16 FBXW5 FGD1 FIS1 FLOT2 FLYWCH2 FMR1 FOXA2 FOXP4 FTH1 FTL GABARAP GABRB3 GC GCHFR GDF11 GNB1 GNB2 GNG4 GOLM1 GOSR2 GPC1 GPHN GPR107 GPR180 GPX4 GSDMD GSK3A GTPBP1 GTPBP2 H1-10 H1-2 H2AJ H3-3A H4C16 HADHA HAGH HDGF HDGFL3 HDLBP HELZ2 HEPACAM2 HERC5 HERC6 HEXD HIPK2 HNRNPA0 HNRNPU HNRNPUL1 HOPX HSD17B14 HSH2D HSP90AB1 HSPA1B HSPA5 HSPA8 HTATSF1 IBTK IFI30 IFI35 IFI44 IFI44L IFI6 IFIH1 IFIT1 IFIT3 IFIT5 IGFBP2 IGFBP5 IL17RC INA INO80E INSM1 INTS3 IRF2BPL IRF7 IRF9 IRGQ ISG15 ITM2B ITM2C JAZF1 JMJD1C JUND KCNS3 KCTD12 KIAA0586 KIAA1217 KIF3C KIF5C KMT2E LAMP1 LAMTOR1 LAMTOR4 LAP3 LENG8 LGALS3BP LGMN LPP LRCH2 LRIG3 LRP11 LRPAP1 LRRFIP2 LRRN2 LRSAM1 LUC7L2 LY6E MAB21L4 MAF1 MAFB MAGEH1 MANEAL MAP1B MAP2 MAP2K2 MAP6 MAP7D1 MAPK3 MAPK8IP1 MARCHF6 MARCKS MARCKSL1 MAX MCF2L MCRIP1 MDK MDM4 METRN MFSD6 MGAT4B MID1IP1 MIER1 MIF MMP24OS MOV10 MT-CYB MT-ND3 MT-ND4 MTCL2 MTERF4 MUC3A MX1 MX2 MXD4 MXRA7 MYD88 MYL6 N4BP2L2 NAPA NAT14 NCOR2 NDUFA11 NDUFA13 NDUFA2 NDUFB11 NDUFV2 NECTIN1 NEFM NEK7 NEUROD1 NF1 NHERF1 NICOL1 NKTR NLRC5 NME2 NOP53 NPC2 NPDC1 NR3C2 NRDC NSD1 NSL1 NSUN4 NT5C3A NUCB1 NUCKS1 NUCLEOLIN NUDC NUTF2 OAS1 OAS3 OAZ1 OCLN OGFR ONECUT2 OPTN OS9 PARP10 PARP12 PARP14 PARP9 PATJ PBXIP1 PCBD1 PCGF2 PCM1 PCSK1 PCSK1N PCSK2 PEG10 PERP PFN1 PGRMC1 PHF11 PHPT1 PIAS2 PIN1 PINK1 PIR PKN1 PLD3 PLEKHA6 PLSCR1 PML PMVK PNMA1 PNPT1 PNRC1 POLR1D PPDPF PPL PPM1K PPP1R1A PPP6R1 PRDX2 PRDX5 PRKACA PRKCSH PRKD2 PRR12 PSEN1 PSMB8 PSMD3 PSME1 PSME4 PTMS PTOV1 PTPRN PTPRN2 PTPRS PTTG1IP QDPR QPRT RAB13 RAB15 RAB3B RAB3C RAB3GAP1 RAB5A RAB7A RABGAP1L RABL6 RAD23A RAPGEF2 RBBP6 RBCK1 RBM22 RBM25 RC3H2 RCAN2 RCN1 RCOR3 REC8 REEP5 REPS1 REXO2 RGMA RHBDD2 RHOA RHOC RIC3 RIGI RIMKLB RNASEK RNF11 RNF187 RNF213 RNF31 RNF4 ROMO1 RSAD2 RTL5 RTN3 RUNDC3A S100A11 S100A13 SAMHD1 SAT1 SAT2 SCAMP5 SCARB2 SCG2 SCG3 SCLT1 SCP2 SDF4 SDK2 SEC11C SEC24B SEC24D SEC62 SELENON SENP2 SENP6 SERINC2 SERTM2 SEZ6L SEZ6L2 SF3B5 SH3BGRL3 SH3KBP1 SHANK2 SHFL SHISA5 SIPA1L3 SLC25A28 SLC25A39 SLC35F5 SLC8A1 SMAD3 SMCHD1 SMG5 SNX14 SOX4 SP100 SP110 SP140L SPATS2L SPG11 SPINT2 SPTBN1 SSR2 SSR4 SSTR1 STARD10 STAT1 STAT2 STAT3 STK25 STMN2 STRADA STUB1 STX17 SULF2 SUPT5H SVBP SYAP1 SYNJ2 SYT13 SYT5 SYT7 TAP1 TAP2 TAPBP TBC1D9B TCEAL3 TCEAL8 TCF25 TCIRG1 TDRD7 TENT5A TIA1 TIMM10 TLE5 TMBIM4 TMEM141 TMEM63A TMSB4X TPGS1 TPP1 TRAFD1 TRAPPC5 TRIM14 TRIM21 TRIM25 TRIM26 TRIM5 TRIM56 TRIP12 TRIR TRNT1 TSPYL1 TSR3 TTLL5 TTYH3 TUBA4A TUBB2B TXNIP TXNL4A TXNRD1 UBA1 UBA6 UBA7 UBE2E2 UBE2L6 UBE2Q1 UBL3 UBR2 UBR5 UBXN6 UCP2 UFM1 UGGT2 UHMK1 UNC93B1 UQCR10 USF2 USP18 USP22 USP25 VAC14 VAMP2 VAMP3 VARS1 VASP VAT1 VEGFB VIL1 VIM VPS28 VPS54 VTN VWA1 WASHC4 WDR13 WDR20 WDR33 WSB2 XAF1 XIAP XRN1 YBX1 YIPF3 YWHAE YWHAZ ZC3HAV1 ZFTA ZFYVE9 ZMYM2 ZNF358 ZNF532 ZNF580 ZNF706 ZNF75A ZNF83 ZNF841 ZNFX1
Column: media-2.xlsx-Sheet1-EC_cells_3_MDA5_946T_-_Ctrl_vs_IFNa_24_h

Genes (367): ABAT ABCA3 ACLY ACSF2 ACTB ACTG1 ADAR ADGRG1 AGAP1 AGRN AHDC1 AKT3 ALPK3 AMPD2 ANKFY1 APMAP APOL2 APOL6 ARAF ARFGEF3 ARHGEF12 ARID4B ARL2 ARMCX2 ARRDC1 ATOSA ATP13A3 ATP5F1E ATP5MC2 ATP5MG ATP9A ATRNL1 B2M BCAR1 BRI3 BST2 C21orf58 CACNA1C CALB2 CBX5 CCNI CCNL2 CCT6A CD68 CD74 CDK12 CEACAM1 CHGA CHMP3 CLCN3 CLCN7 CLN3 CMPK2 CMTR1 CNGA3 CNGA4 CNIH2 CNP COA4 COX4I1 COX7A2 COX7A2L CRMP1 CRYBA2 CTSD DCTN3 DCX DDB1 DDIT3 DDX17 DDX56 DDX60 DDX60L DGLUCY DHX34 DISP3 DLG4 DNAJB1 DNPEP DPYSL2 DTX3L ECE1 ECHS1 EDIL3 EEF1A2 EEF1G EEF2 EGR1 EIF1 EIF2AK2 EIF3A EIF3L EIF4A2 ELF3 EMC4 EML6 ENSA ENTPD6 EPHX2 EPSTI1 EVA1B EXT1 FAM222A FAM3C FARP1 FASN FBRSL1 FBXO44 FLCN FNBP4 FNIP2 FOS FOSB FURIN GABARAP GDI1 GLA GNAQ GNG4 GOLGA3 GPC1 GRINA GSDMD GTPBP1 GTPBP2 H1-0 HACD3 HADHA HELZ2 HERC5 HERC6 HERPUD1 HEXD HEXIM1 HMGCS1 HSD17B14 HSH2D HSP90AA1 HSPA1A HSPA1B HSPD1 HTATSF1 HUWE1 HYOU1 IDI1 IER2 IFI35 IFI44 IFI44L IFI6 IFIH1 IFIT1 IFIT3 INA INS IRF7 IRF9 IRS2 ISG15 IST1 JUN JUNB KCTD12 KIF5C KLF4 LAP3 LGALS3BP LY6E MAF MAGED1 MAP1B MAP3K12 MAP3K4 MAPK8IP1 MAX MCF2L MCRIP1 MDK MEST METRN MGST3 MIA2 MLLT3 MLLT6 MOV10 MT-ATP6 MT-CO1 MT-CO2 MT-CO3 MT-CYB MT-ND4 MT-ND4L MT-ND5 MTF2 MUC3A MX1 MYD88 MYO15B NAPA NDUFA13 NECTIN2 NECTIN3 NEFM NETO1 NEU1 NEURL1 NFE2L1 NLRC5 NOP53 NR4A1 NR4A3 OAS1 OAS3 OAZ2 OGA OGFR OPTN OTUD5 PAM PANK3 PAPSS2 PARP10 PARP12 PARP14 PARP9 PATZ1 PBXIP1 PCNT PCNX2 PCSK1 PCSK2 PDIA3 PEG10 PELI3 PERP PHF11 PITPNA PLEKHA7 PLPP3 PLSCR1 PML PNPT1 PNRC1 POLR1D POLR2H PPIB PPM1K PPP1R15B PPP1R9B PRKD2 PRRG2 PSMB8 PSME1 PSME4 PTBP3 PTPRN2 PTPRS QPCT RAB13 RAB25 RAB3B RAB3C RABGAP1L RABL6 RBCK1 RBM15B RCAN2 REC8 REEP5 RGMA RGS2 RHOB RIGI RIMBP2 RNF11 RNF213 ROCK1 RSAD2 RTL5 RTL8C RTN3 RUNDC3A S100A6 SAMHD1 SAT1 SCARB1 SCLT1 SDK2 SDR39U1 SEC11A SEZ6L SGCD SHFL SHISA5 SLC12A7 SLC39A7 SLC4A8 SMAD3 SMARCA1 SND1 SNX1 SP100 SP110 SPATS2L SPCS1 SPTAN1 SQSTM1 SSBP4 SST STAT1 STAT2 STAT6 STK39 STMN2 SYAP1 SYNRG TAF10 TAOK1 TAP1 TAP2 TAPBP TCERG1 TDRD7 TENM1 TENT5A TIMM10 TIMM13 TMEM33 TMEM63A TMSB10 TNR TOMM20 TPGS1 TRAPPC9 TRIM14 TRIM21 TRIM25 TRIM56 TSPAN7 TSPYL4 TTC3 TTR TUBA1B TUBB2B UBA7 UBE2L6 UBE2QL1 UCP2 UFM1 USP18 USP25 USP48 VARS1 VIM VPS72 VWA5B2 WNK1 XAF1 XBP1 XRN1 ZC3H4 ZC3HAV1 ZFAND3 ZFHX3 ZFP36L2 ZNF3 ZNFX1
Column: media-2.xlsx-Sheet1-EC_cells_3_MDA5_946T_-_Ctrl_vs_IFNa_48_h

Paper: PMC12776413 (part 3 of 14)
